Paper: PMC4196925 (part 2 of 3)
Source: Rummagene, which extracts columns of genes from supplementary tables. Genes are given as human symbols even where the study used another organism, and not in the table's order.

Column: pone.0109760.s005.xlsx-Supp_Table_1_Genes_in_immune_mo-MLL_mod
Genes (92): AARS2, AFG2A, ALKBH8, ALMS1, ANKMY1, ANKRD26, ASCC3, ATAD2, ATR, BAZ1B, BDP1, BMI1, CASD1, CBFA2T2, CCDC14, CEP290, CHD6, CHIC1, DCAF1, DCAF17, DIS3L2, DLG1, DNAJC24, ELK4, EP400, ETAA1, EXOG, FAM120C, FKTN, FNBP4, GCN1, GLS2, HEATR1, HEMK1, IARS1, ICE1, INTS2, ITPR3, KIAA1328, KMT2A, KPNA5, LRBA, LRRC14, MDN1, MGA, MPRIP, MRTFB, MTOR, MTR, MYO9A, NOM1, NUP205, NUP210, PKD1, PLXNA3, PPP3CC, PRR12, PRRC2B, PTCD3, RAD18, RAD51D, RALGAPA1, RFX7, RTTN, RUFY2, SACS, SELENOI, SHPRH, SLC38A1, SLC4A7, SLC9B2, SMARCAD1, TASOR2, TCAF1, TGFB3, TMTC3, TNRC6A, TRRAP, TTC3, TUBGCP6, UTP20, VPS13A, WRN, XPO4, ZBTB40, ZNF275, ZNF37A, ZNF510, ZNF525, ZNF76, ZNF783, ZNHIT6

Column: pone.0109760.s005.xlsx-Supp_Table_1_Genes_in_immune_mo-MORF4L2_mod
Genes (88): AKAP8, ALYREF, ANKRD42, ARL4A, ARMC5, ATP2A2, ATXN1L, BCLAF1, BLOC1S6, BLTP3A, CCDC43, CCDC59, CCNH, CCNL1, CENPN, CLK1, COMMD9, DHX15, DIABLO, DNAJB11, DNAJC2, DNAJC21, DNM1L, DNTTIP2, DUS3L, DUSP10, EIF1, EIF5, EMD, GFM1, GTPBP4, HMGCS1, HNRNPL, HSPA13, HSPA9, IFFO2, KIF9, KPNA2, MAPK1IP1L, MAPK8IP1, MORF4L2, MRPS22, MTHFD2L, NECAP1, NOCT, NR4A2, NXT1, PER1, PHACTR4, PIGA, PNO1, POLR1F, PRXL2C, PTS, RBM14-RBM4, RBM4, RGCC, RSRC2, SBDS, SFPQ, SLC19A2, SLC25A3, SLC25A32, SMARCA5, SNIP1, SPATA2, SPNS1, SREK1, SRSF5, SRSF6, STRAP, TEDC1, TIMM17A, TRA2B, TTLL5, UFM1, USP16, WASL, WBP11, YPEL5, YRDC, ZBTB11, ZBTB21, ZC3H15, ZNF326, ZNF460, ZNF473, ZPR1

Column: pone.0109760.s005.xlsx-Supp_Table_1_Genes_in_immune_mo-MTA1_mod
Genes (97): ACP1, ANAPC5, ANKRD13C, ARFGEF2, ATAD3A, ATG14, ATN1, BRD9, BUD23, C8orf33, CCAR1, CDK5RAP1, CIZ1, CPSF4, CSPP1, DCTD, DHX37, DIS3L, DIS3L2, DLG1, DNAJC11, DPH1, DUS1L, DUS3L, ENTPD5, ERCC3, EXOSC10, GUF1, HDAC6, HNRNPA1, HNRNPDL, ILF3, IMP4, IPO9, ITFG2, KIAA1191, KIFC2, LAS1L, LRIG2, LTV1, MAPKAPK5, MBTPS1, MTA1, MTPAP, NELFCD, NOL6, NOLC1, NOM1, NR2C1, NSMCE4A, NUCLEOLIN, PARP6, PAXBP1, PCED1A, PDXDC1, PIDD1, PIGL, PIGO, PITRM1, PKD1, PMPCA, POLR3D, POLR3H, PRDM15, PTGES2, R3HDM1, RBM17, RBMX, RNMT, RPP30, RPUSD4, RUSF1, SETD1A, SLC35B4, SMPD4, SNRPA1, SSBP1, STK25, TAF1C, TCERG1, TIMCC, TMEM18, TNPO2, TRMT44, TSNARE1, TSR1, TTC31, TYW1, UBE2G2, UPRT, VPS52, WDR43, WDR90, ZC3H14, ZC3H7B, ZDHHC8, ZNF783

Column: pone.0109760.s005.xlsx-Supp_Table_1_Genes_in_immune_mo-NAB1_mod
Genes (92): ABHD3, AKIRIN1, ARFIP1, ARHGAP27, B2M, BEST1, BTNL8, C5AR2, CACUL1, CD46, CEP63, CHMP3, COP1, CPPED1, CRK, CSF2RB, CTBS, CXCR2, CYRIB, DENND5A, DOCK5, DYNC1LI1, F11R, FAS, FBXL5, FCHO2, FNIP1, GLT1D1, H3-3A, HCAR2, HNRNPH2, HSD17B11, ITM2B, KATNBL1, KIAA0232, LAMP2, LRRK2, LYN, MAP2K4, MNDA, MSL1, NAB1, NBR1, NCOA4, NEK7, OAZ2, OSGIN2, PACSIN2, PAIP2, PAK1, PAK2, PBX2, PIGX, PIP4P2, PPP4R1, PTEN, RAB21, RAF1, RAP1A, RASSF3, RBM23, RNF13, RNF19B, RYBP, SCARF1, SCLT1, SEC14L1, SLC6A6, SOD2, SPAG9, SPAST, ST8SIA4, STAT3, STK38L, STK40, STX3, SUSD6, TMEM154, TMEM43, TMEM71, TNFRSF10C, UBE2B, UBE2D3, UBE2W, UBR2, USP4, VMP1, WIPF2, ZBTB34, ZDHHC18, ZFYVE16, ZNF267

Column: pone.0109760.s005.xlsx-Supp_Table_1_Genes_in_immune_mo-NCOA3_mod
Genes (83): ABCB4, ACBD3, ADAM19, ADAM28, AFF3, AHNAK2, ARHGAP24, BANK1, BCL11A, BEND4, BLNK, CAPN3, CCDC50, CD19, CD22, CD40, CDCA7L, CELSR1, CIITA, COBLL1, COL19A1, CSNK1G3, CXCR5, DENND5B, DMXL1, DOP1B, EBF1, FARP2, FBXW11, FCHSD2, FCRL1, FCRL2, GANC, GNG7, GUCD1, HLA-DOA, ILDR1, ITPR1, KCNH8, KHDRBS2, KLHL14, L1CAM, LAMA5, LAMC1, LARGE1, LIX1, MEF2C, MOB3B, MS4A1, NCOA3, OSBPL10, PALM2AKAP2, PARM1, PAWR, PAX5, PIKFYVE, PLEKHG1, PNOC, POU2AF1, PRKCE, PTPRK, RALGPS2, RASGRP3, SECISBP2L, SEL1L3, SIPA1L3, SLC9A7, SMC6, SNX22, STEAP1B, STRBP, SWAP70, SYBU, SYNPO, TCF4, TMED8, TNFRSF13C, UGT8, USP6NL, UVRAG, WDFY4, ZDHHC23, ZNF860

Column: pone.0109760.s005.xlsx-Supp_Table_1_Genes_in_immune_mo-NFATC3_mod
Genes (88): ABCB1, AFG2A, AHDC1, ANKRD36, ANKRD36B, ANKRD36C, ARAP2, ARHGEF9, ARIH2, ARL4C, ATM, ATP8A1, AUTS2, B3GLCT, BRWD1, C12orf75, CACNA2D2, CARD11, CBLB, CC2D1B, CCDC88C, CCNT1, CDAN1, CNNM3, CNOT6L, CPLANE1, CRACR2A, DCAF5, DDHD1, DENND4C, DMPK, DMWD, EDRF1, EIF5A2, FAM169A, FKBP11, GOLGA4, GRM2, HLCS, ITPRIPL1, KAT6B, KLF12, KLHDC4, KLHL11, KRR1, MAGEE1, MAPKBP1, MDC1, MLLT6, NAP1L5, NAPB, NFATC2, NFATC3, NLRC3, OSBPL3, OSBPL7, OTUD7B, PCNT, PDE4D, PDP2, PLA2G6, PLCXD2, PLEKHA1, PTCH1, PTPN4, PYHIN1, RHEBL1, RUNX3, SBF1, SLC41A1, SLFN12L, ST6GALNAC6, STARD9, TET1, TOX, TRAPPC10, TSEN54, UBR1, VPS13A, ZAP70, ZBTB1, ZBTB44, ZNF142, ZNF570, ZNF571, ZNF827, ZNF831, ZNF853

Column: pone.0109760.s005.xlsx-Supp_Table_1_Genes_in_immune_mo-NFKB1_mod
Genes (96): ACOT13, ACTR10, ADIPOR1, AGPAT1, APH1B, ARCN1, ARHGDIB, ARPC5, ATG13, C14orf119, C1GALT1C1, CAB39, CAPZA1, CAPZB, CARS1, CCDC28A, CDC26, CNN2, CNOT8, COPB2, CPSF2, CPT2, CTDP1, DCPH1, DGCR2, DHX16, FADD, FGFR1OP2, GABARAPL2, GRAMD1A, GSKIP, HAUS4, HPCAL1, HSPA1L, JAK3, KCTD21, KRCC1, LARP4B, LPCAT3, MAX, MCMBP, MED11, MFAP1, MMADHC, MPP1, MRFAP1, MRTFA, MSL3, MYL12A, MYL12B, NDUFB3, NFKB1, NIT1, NKAP, PAFAH1B1, PDCD10, PELO, PHF23, PIK3CB, PLEKHO2, PPP1CB, PPP1R21, PPP1R3D, PRMT5, RER1, RGS14, RGS18, RNF10, RNF20, RRAGA, SAFB, SCN1B, SDHAF2, SH3BP5L, SLA, SLC25A37, SLC40A1, SLC8B1, SNX20, SPOP, SRP54, SSU72, STAT5A, STK38, STX6, TACC3, TBL1XR1, TMCO6, TRMT1L, TTC1, UBAP1, UGP2, VBP1, YIPF1, YIPF4, ZBED11

Column: pone.0109760.s005.xlsx-Supp_Table_1_Genes_in_immune_mo-PATZ1_mod
Genes (89): AKAP1, ALKBH8, ANKS3, ANKS6, ATF7IP2, BCS1L, BRIX1, CA11, CENPV, CFAP410, DCAF1, DCUN1D4, DHX37, DIS3L2, DPH1, DPH2, DPH7, EHMT2, EIF2B5, ETAA1, EXOSC8, FBXW4, FNBP4, GCFC2, GNL3, GPATCH4, IARS1, INPP5E, KLC2, KPNA5, KRI1, LRRC14, LUC7L, MAK16, METTL16, METTL17, MOCS2, MRPL32, MRPL9, MSTO1, MYBBP1A, NELFCD, NOL11, NOP58, NSMCE4A, PATZ1, PCED1A, PDE6B, PEBP1, PHF10, PIDD1, PRPS1, PTCD3, QTRT1, RBM19, RBMX, RCL1, RDH14, RLIG1, RRP15, RUSF1, SDR39U1, SMYD5, SRSF8, TAMM41, TARS3, TDP1, TEX10, TMEM267, TNPO2, TRMT11, TRMT61B, TSR2, TTC27, TTC3, TUBGCP6, TYSND1, TYW1, URB1, URB2, WDR59, ZNF202, ZNF287, ZNF510, ZNF525, ZNF639, ZNF76, ZNF783, ZZZ3

Column: pone.0109760.s005.xlsx-Supp_Table_1_Genes_in_immune_mo-PBX2_mod
Genes (95): AOC2, AOC3, ARHGAP25, BAZ2B, BEST1, BTN2A1, C3orf62, C5AR2, CARD8, CASC3, CASS4, CD46, CEP63, CFAP92, CPPED1, CSF2RB, CSNK1G2, CTBS, CXCR2, DEDD2, DENND3, DENND5A, DHX34, DOCK5, DYNC1LI1, EPHB1, EPS15L1, ERF, F11R, FOXO4, GAB2, HAL, HECW2, IGF2R, INKA2, ITM2B, LRRC4, LRRK2, MAP2K4, MBD6, MNDA, MPPE1, MSL1, MXD1, NDE1, NEDD9, NHSL2, NPEPPS, OSBPL2, OSGIN2, PANX2, PBX2, PIAS1, PIP4P2, PKN2, PPP4R1, PREX1, RAF1, RALBP1, RASSF3, RBM23, REM2, REPS2, RGL2, RNF24, RPGR, RSBN1L, SEC14L1, SLC45A4, SLC6A6, SOD2, SPAG9, SRPK2, ST6GALNAC2, ST8SIA4, STK40, STX3, TMCC1, TMCC3, TMEM154, TMEM71, TNFRSF10C, TUT7, UBN1, UBR2, UIMC1, USP4, VMP1, WAC, WIPF1, WIPF2, XKR8, ZDHHC18, ZNF267, ZNF646

Column: pone.0109760.s005.xlsx-Supp_Table_1_Genes_in_immune_mo-PHF1_mod
Genes (82): ANAPC1, ANKRD49, ARGLU1, ASXL1, ATF7IP2, BBX, BCL2L12, C17orf67, C1QTNF6, CCL28, CDC42BPG, CENPV, CIRBP, CLEC2D, CNNM3, COQ10A, CREBZF, CTC1, CXorf65, DDX20, DDX47, DENND11, DMTF1, DXO, EIF1AD, EIF4A2, EPC1, ERO1B, GARRE1, GON4L, IFT80, ITPR3, KIAA1328, KLC2, LEMD3, LMBR1L, MAP9, MED17, MSI2, MSTO1, OFD1, PHF1, PLXNA3, PNISR, PPIP5K1, PPP3CC, PRPF3, PRPF39, RADX, RASGRP2, RBM48, RBPMS, RGPD5, RGPD6, RGPD8, RNF19A, SFSWAP, SH2D3A, SLC25A45, SLC38A1, SPICE1, STIM2, TAF1D, TBC1D32, TCTN2, TP53BP1, TSPYL1, TSPYL2, TUBGCP6, TUT4, UBTF, UNK, VAMP2, WHAMM, ZDBF2, ZNF134, ZNF136, ZNF138, ZNF251, ZNF273, ZNF507, ZNF891

Column: pone.0109760.s005.xlsx-Supp_Table_1_Genes_in_immune_mo-PKNOX1_mod
Genes (77): ABTB1, ACOX1, ADGRG3, APBB1IP, AQP9, ASB8, BASP1, BCORL1, CBS, CHRNA10, CKLF, CNN2, CNOT3, CTDP1, DGAT2, DHRS13, DNAH17, EHD1, F8A1, F8A2, F8A3, FLOT2, FRAT2, FUT7, GDPD3, IRAG1, ITGAX, ITGB4, KBTBD7, KCTD21, KMT5B, KREMEN1, LBR, LITAF, LMTK1, LRIF1, LSMEM1, MAEA, MANSC1, MAST3, MBOAT2, MMP25, NARF, NATD1, NCF4, NFE2, NLRX1, PADI2, PAFAH1B1, PEAK3, PGS1, PKNOX1, PLIN4, PPP1R3B, PTPRJ, RAB36, RAC2, RFX2, RGS14, RNF167, RPS6KA1, RTN2, S1PR4, SAFB, SELPLG, SH3BP5L, SLC12A9, SLC25A37, SLC25A44, SORL1, SRPK1, ST3GAL4, STAT5B, THOC5, TNFRSF1A, ZER1, ZNF2

Column: pone.0109760.s005.xlsx-Supp_Table_1_Genes_in_immune_mo-PNN_mod
Genes (73): ALG10, ALG10B, ALG13, ARGLU1, ATAT1, BTAF1, C5orf24, CAPRIN2, CCAR1, CCDC14, CEP290, CEP95, CREBZF, DCAF16, DDHD2, DDX47, DDX51, DENND11, DHX36, DMAP1, DMTF1, EIF4A2, EPM2AIP1, EXOG, EXOSC2, HNRNPH1, HPS4, L3MBTL1, LENG8, METTL3, MRNIP, NICN1, NOM1, NRIP2, NUP155, PAN2, PHF7, PIGH, PIGL, PNN, POLG2, POM121, PRDM15, PRP4K, RABGGTB, RABL2A, RBM19, RNASEH1, RUFY2, SHPRH, SNRPA1, SRSF10, SRSF11, TCERG1, TSSK4, TSTD2, TTC14, UHRF2, UTP15, WDR83, WRN, ZKSCAN8, ZNF121, ZNF37A, ZNF451, ZNF548, ZNF621, ZNF738, ZNF75A, ZNF76, ZNF83, ZSCAN12, ZXDB

Column: pone.0109760.s005.xlsx-Supp_Table_1_Genes_in_immune_mo-RBBP7_mod
Genes (92): ABCD4, ABHD15, ACOT2, ACSS1, ANKRD52, AP4B1, ARHGEF9, ATR, ATXN7L3B, BUD23, C1QTNF3, C5orf24, CARD11, CASD1, CCDC14, CD81, CDC16, CENPO, CEP95, CHIC1, CHTF18, COQ10A, CPLANE1, DOP1A, DYNC2I1, ERCC3, EXOSC2, FAM120C, FANCC, FMNL3, FPGS, GNPDA2, GPAM, GPHRA, GPHRB, HMG20A, IFT172, MAP4K5, MDC1, MGA, MIER3, MIS12, MNAT1, MTMR2, N4BP2L1, NAA40, NDUFV1, NEK1, NSMCE4A, NUCLEOLIN, NUP155, PIGH, POLR3A, PPP3CC, PRDM11, PRP4K, RAB11FIP3, RAB2B, RAD1, RAD51D, RANGRF, RBBP7, RCN2, RPUSD4, RRP9, SAAL1, SIDT1, SLC25A38, SLC39A10, SMARCD1, TCF19, TEX10, THUMPD2, TP53I13, TRMT44, TSLIG3A, TSTD2, TTC21B, TTC31, UBA5, UBR1, UPF3A, UPF3B, URB2, WDR36, WRN, ZBTB39, ZNF195, ZNF26, ZNF275, ZNF549, ZWILCH

Column: pone.0109760.s005.xlsx-Supp_Table_1_Genes_in_immune_mo-RBL2_mod
Genes (84): AAK1, ABCD2, ACSL6, ADAMTS17, ADAMTS4, BCL11B, BCL9, BTBD8, CA6, CAMK4, CCSER2, CDC14A, CDC42SE2, CDC50B, CEP85L, CNOT6L, CYLD, DLEC1, DNAJB1, DNMT3A, DOCK9, DSC1, DUSP16, ENOSF1, FOXJ3, GAL3ST4, GCC2, GCNT4, GLB1L3, GPC2, HECA, HELB, HS3ST3A1, IKZF1, ITGA6, ITK, ITPKB, KANSL1, KBTBD4, KDM3A, KIF2A, LEPROTL1, LINS1, LRRC37B, MBNL1, MBOAT4, MGAT4A, NFRKB, NMT2, OXNAD1, PAG1, PCMTD2, PDE3B, PLCD1, PLEKHG4, PLXDC1, PRKCA, RAB15, RASA2, RASGRP1, RBL2, RBM27, RETREG1, RNF144A, RNPC3, RSBN1, SARAF, SATB1, SCML4, SEC14L2, SERINC5, SFI1, SLC4A5, SMARCA2, SYDE2, TENM1, TPM2, TRABD2A, TTC39B, USP53, WNT10B, ZCCHC14, ZNF483, ZSCAN25

Column: pone.0109760.s005.xlsx-Supp_Table_1_Genes_in_immune_mo-RORC_mod
Genes (54): ADAM12, AGFG2, AQP3, BCL11B, BICDL1, CAMK2N1, CCDC167, CCDC85C, CCNI2, CD2, CD27, CD3D, CD3E, CD3G, CD5, CD6, CLIC5, DPP4, FAM171A1, FLT3LG, GIPC1, GOLGA7B, GPR171, HABP4, HCN2, HSD17B8, IFT38, IL17RE, IL32, IL7R, ITM2A, KIF5C, KLRG1, LCK, LRFN3, LTK, MACROH2A2, NCOR2, NPDC1, NTN4, PCSK1N, PDGFB, PERP, PLEKHB1, RARG, RORC, SIRPG, SPOCK2, SV2A, THEM5, TSPAN15, TSPAN18, UBASH3A, ZFYVE9

Column: pone.0109760.s005.xlsx-Supp_Table_1_Genes_in_immune_mo-RREB1_mod
Genes (88): AHR, ANKRD42, APP, ARHGAP31, ATF4, BLOC1S6, BLTP2, BTBD3, CCDC88A, CCNYL1, CERS6, CHRAC1, CLPB, CNTLN, CPED1, CPM, CRYBG3, CTIF, DDX21, DELE1, DIAPH2, DIPK2A, DNAAF9, DUSP6, DYM, EAF1, EIF2AK4, EIF5, FAM156B, FUT4, GLUD2, GRK3, INSR, IRAK1, KCNC3, KCTD3, KLF11, KLF4, KLF6, KLHL15, LDLRAD3, LRRC59, MAFB, MAPK6, MCFD2, MEMO1, MITF, MMGT1, MTDH, NCEH1, NCOR2, NEK4, NIPSNAP2, NLN, OCRL, OTUD1, P2RX7, PLBD2, PLEKHG2, POFUT1, PPARGC1B, RAB39A, RIC1, RNF217, RREB1, SERPINB8, SETD7, SGK1, SGK3, SLC25A13, SLC36A4, SLC3A2, SNX30, SPIDR, THAP2, TMTC2, TPCN1, TRMT6, TTC17, TTC7A, TTL, TTYH3, UGGT2, VCAN, WDR49, YPEL2, ZFHX3, ZNF503

Column: pone.0109760.s005.xlsx-Supp_Table_1_Genes_in_immune_mo-RUNX1_mod
Genes (95): ACER3, ACVR1B, ADAM9, ADGRE1, AGFG1, AGPS, ARHGAP18, ATF7, CD163, CD44, CD84, CD99L2, CDADC1, CDKN2C, CDYL2, CITED2, CLINT1, CPT1A, CYP1B1, DLC1, DPP3, E2F2, EMILIN2, ENTPD7, ETFDH, FAM20A, FAM89A, FBXO9, FBXW2, FLVCR2, GALNT2, GAS7, GNS, GPR137B, GUSB, HAVCR2, HGF, ITGAV, KCNAB2, LAIR1, LDHA, LNPK, MERTK, MFSD11, MLXIP, MS4A4A, NCKAP1L, NDST2, NUDT19, NXT2, OTULINL, PALLD, PDGFC, PDSS1, PGPEP1, PPA2, PPP3CB, PRKAR2A, PTGER2, PTGR3, PTPN2, RANBP9, RDX, RHOU, RNF7, RPS6KC1, RSU1, RTCA, RUNX1, SAR1B, SDHC, SEC24A, SGSH, SH3PXD2B, SLC1A3, SLC25A24, SLC25A40, SLC26A6, SLC28A3, SLC9A6, SMAD1, SMPDL3A, SNTB1, STIMATE, STING1, STOM, TBC1D8, TDRD9, TIPARP, TM7SF3, TRPS1, TSPAN14, VPS54, VWA5A, ZDHHC20

Column: pone.0109760.s005.xlsx-Supp_Table_1_Genes_in_immune_mo-RUNX3_mod
Genes (92): ABCB1, ABHD17A, ADAMTS10, AJM1, AKAP5, ARAP2, ARL4C, ARPC5L, AUTS2, C12orf75, C1orf21, C8G, CACNA2D2, CAPN15, CBLB, CEP78, CHST10, CHST12, CRY1, CTSW, DGKQ, DLG5, EBF4, EIF5A2, ELOVL6, ENC1, ERMP1, F2R, FCRL6, FKBP11, GFI1, GZMA, GZMM, HEATR9, HEG1, HOPX, IL2RB, ITPRIPL1, JAKMIP2, KLHDC4, KLRD1, LCN12, LGR6, LLGL2, MAPRE2, MATK, MMP23B, MVD, MYBL1, NCALD, NFATC2, NKG7, NPC1, PAFAH2, PCNT, PDZD4, PHLDB2, PLCXD2, POFUT4, PPP2R2B, PRKCH, PRSS23, PTCH1, PTPN4, PTPRA, PYHIN1, RASSF1, RGS9, RHEBL1, RUNX3, S1PR5, SAMD3, SH2D2A, SLC4A4, SLFN13, SOX13, SSX2IP, SYTL2, TBC1D31, TBX21, TERF1, TFDP2, TGFBR3, TOGARAM2, TOX, TRAPPC10, TRIM17, TSEN54, UAP1, YES1, ZAP70, ZFPM1

Column: pone.0109760.s005.xlsx-Supp_Table_1_Genes_in_immune_mo-SKIL_mod
Genes (59): ATAD2B, B4GALT1, BMP2K, BRD2, CACNA1D, CFAP74, CGNL1, DAND5, DDIT3, DENND4B, DVL3, EFCAB11, EMP2, FAM91A1, FBLIM1, FEM1C, FOSL2, FSIP2, GRM6, GZF1, HIF1A, ITSN2, KCP, KLB, LONRF1, LPP, MAP3K8, MEF2D, MIDEAS, NAPG, NBPF10, NFKBIB, NR1H2, PIM3, PKD1L2, PNPLA8, PPP2R2C, RAP2C, REL, RELCH, RLIM, RNF152, SAG, SKIL, SLC1A2, SLC35F5, SLC60A2, SMURF1, TEP1, TSC22D2, U2AF1, USF3, USP49, USP8, VAV3, WASHC4, WFDC1, WHR1, ZNRF2

Column: pone.0109760.s005.xlsx-Supp_Table_1_Genes_in_immune_mo-SMAD3_mod
Genes (95): ACSS1, ADARB1, AGPAT5, AIDA, AMER1, APPL1, ASB14, BIRC3, C11orf24, CAMK2D, CCDC6, CCNB1IP1, CHD1L, CHML, CYP2U1, DCK, DDI2, DDR1, DEXI, DMXL1, DNAJC10, DYRK4, EDEM1, EFCAB13, EIF2AK3, FAABTP, FAM3C, GABBR1, GGA2, GNB5, HEATR6, HPS4, HYCC1, INO80, IQCB1, ITPR1, KBTBD8, KDM2B, KDM4C, MALT1, MCCC2, MTHFD1, MYO1C, NDUFAF6, NEK8, NFATC1, NFX1, NOC3L, NUP88, PAIP2B, PAN2, PAOX, PHLPP2, PHTF2, PIK3C2B, PNPLA7, QRSL1, QSOX2, RABEP1, RFX5, RHBDD1, RIMKLB, RPAIN, RRAGB, RTN4IP1, SAV1, SCMH1, SHMT2, SIMC1, SIPA1L3, SLC35F2, SLC37A1, SMAD3, SNX25, SNX29, ST6GAL1, STRBP, TCF3, TIMELESS, TMEM134, TMEM38B, TOP6BL, TRAF5, UBE2O, UCKL1, USP12, USP45, ZBED5, ZBTB10, ZBTB24, ZMIZ2, ZNF343, ZNF395, ZNF480, ZNF92

Column: pone.0109760.s005.xlsx-Supp_Table_1_Genes_in_immune_mo-SMAD7_mod
Genes (92): ADHFE1, AGAP1, ARAP2, ARL4C, ATG16L1, ATP1A3, AVPI1, BCL9L, BTG3, C12orf75, CACNA2D2, CACNB1, CBLB, CCDC184, CCDC88C, CCL5, CCNH, CCNT1, CELSR2, CFAP210, COL6A2, CRY1, CTU2, CYTH3, DGKQ, DYNC2H1, EIF5A2, ERRFI1, FKBP11, FYCO1, GALNT11, GFI1, GIPR, GLB1L2, GLYCTK, GTF3C1, GZMH, GZMM, HEATR9, JAKMIP2, JOSD1, KIAA1671, KIF21A, LMNA, METRN, MLF1, MOAP1, MRPL10, MYBL1, MYO6, NAP1L5, NCR3LG1, OSBPL7, OTULIN, PAXX, PDE4D, PLCXD2, PPFIA3, PPP2R2B, PRKCH, PROCR, PTCH1, PTPN4, PTPRA, PZP, RALGDS, RASD2, RNF125, RTL6, RUNX3, SAMD3, SLC4A4, SLC7A5, SLFN12L, SMAD7, SOX13, SPTBN5, SRSF2, SSBP3, STAT4, STYK1, SYTL2, TGFBR3, TNFAIP3, TSEN54, TSPAN32, TTC16, WNT1, ZAP70, ZNF184, ZNF324, ZNF831

Column: pone.0109760.s005.xlsx-Supp_Table_1_Genes_in_immune_mo-SMARCC1_mod
Genes (83): ANKLE2, ANKRA2, ARGLU1, ARID1B, ARID5B, ARL10, ATOSA, BBX, BPTF, CAPN7, CEP120, CEP135, CEP192, CEP83, CEP97, CFAP184, CGGBP1, CHD2, CLEC16A, DDX17, EPC2, FAM76B, FOXO1, FOXP1, FRS2, GARRE1, GON4L, GPR75, H4C16, IKBKB, KNTC1, LEMD3, LRP2BP, LSM14A, LTN1, MBTD1, MED1, MORN1, MYEF2, MYSM1, NEMF, NPHP3, NSD3, PARN, PM20D2, PNISR, PPP4R3A, PTAR1, PTCD2, RAB11FIP2, RBM27, RC3H2, RGP1, RPRD2, RPS6KB1, SCAF8, SETD5, SIN3A, SLC35E2B, SMARCC1, SNRNP48, SON, SOS1, SUZ12, TAF1, TLK1, TOPBP1, TP53BP1, TRIP11, TRMT2B, TSC1, TUBGCP4, USP34, ZHX2, ZMYM5, ZNF141, ZNF430, ZNF431, ZNF518B, ZNF550, ZNF721, ZNF852, ZNF891

Column: pone.0109760.s005.xlsx-Supp_Table_1_Genes_in_immune_mo-SMARCD2_mod
Genes (92): ACTR1A, ADRM1, AGPAT1, ARMC7, ARPC4, ATG13, ATP6V0E1, ATP6V1D, ATP6V1E1, B3GALT4, BCAP31, BORCS6, BSG, C11orf68, C14orf119, C6orf47, CCDC28A, CDC26, CDC42EP2, CDIPT, CERS5, CHMP1A, CLDN9, COASY, COPG1, CORO1A, CPTP, CSK, DAPK3, DAXX, DHRS7B, DOK1, EMC3, FADD, FAM89B, GPKOW, HEXIM2, ING4, JTB, LMAN2, LSM10, LYL1, LYPLA2, MANBAL, MAP2K2, MED11, MED18, MED8, MFAP1, NIT1, NUP214, OAZ1, ORAI3, ORMDL2, PEF1, PELO, PHF23, PIAS4, PPP1CA, PRCC, PRKAG1, PSMD13, RALY, RBM42, RER1, RNF181, RPP25L, RRAGA, RUFY1, SAFB, SCAF1, SDHAF2, SIRT6, SLC61A1, SMARCD2, SNX20, SOWAHD, SPRYD3, SUGP1, TIPE2, TMEM115, TMEM250, TMEM60, TMEM81, TRAPPC1, TRAPPC3, TTC1, TUSC2, UBE2J2, UBL7, YIPF4, ZC3H10

Column: pone.0109760.s005.xlsx-Supp_Table_1_Genes_in_immune_mo-SP1_mod
Genes (98): ACAP2, ACTN1, ALPK1, ANKRD13A, AP5B1, ARHGAP26, ARHGAP27, BEST1, CACUL1, CASP4, CHST15, COP1, CREB5, CRK, CSF2RB, CTBS, CYB5R4, DENND3, DENND5A, DOCK5, DOCK8, ENTPD1, EVI2B, FBXL5, FLI1, FMNL1, GAB2, GIT2, GK, GMIP, GMPR2, IGSF6, IRF2, ITM2B, LAMP2, LRRK2, LYN, LYST, MAP3K5, MARK2, MAU2, MEFV, MNDA, MTMR3, MXD1, NABP1, NADK, NBR1, NCF2, NRDC, NT5C2, NUMB, OSBPL11, P2RY13, PAK1, PAK2, PICALM, PIP4P2, PTEN, RAB11FIP1, RAB21, RALB, RASSF2, RBM23, RBM47, RNF13, RNF149, RNF24, SDCBP, SELL, SHOC2, SIGLEC5, SP1, SSH2, ST3GAL2, ST8SIA4, STAM2, STAT3, STK38L, STK40, STX3, TANK, TBC1D1, TET2, TFE3, TLE3, TLR6, TMEM154, TOX4, TRIM25, UBE2W, USP15, USP32, USP4, WIPF2, WWP2, ZFYVE16, ZNF267

Column: pone.0109760.s005.xlsx-Supp_Table_1_Genes_in_immune_mo-STAT1_mod
Genes (94): ACO1, ADAR, ANKFY1, APOBEC3A, APOL1, APOL2, BATF2, CHMP5, CMPK2, DCAF11, DDX60, DDX60L, DHX58, DOCK4, DRAP1, DTX3L, EIF2AK2, EPSTI1, ETV7, EXOC3L1, FMR1, GBP1, GBP2, GBP4, GBP5, GTPBP1, GTPBP2, HERC6, IFI16, IFI35, IFI44, IFI44L, IFI6, IFIH1, IFIT2, IFIT3, IFIT5, IFT56, IRF7, IRF9, KIAA0319L, KPNB1, KPTN, LYSMD2, MICB, MX1, MX2, NAPA, NT5C3A, NUB1, OAS1, OAS2, OAS3, OASL, PARP10, PARP12, PARP14, PARP9, PHF11, PML, PSMB9, PSME1, RAB8A, RBCK1, RIGI, RNF213, RNF31, SAMD9, SAMD9L, SERPING1, SMTNL1, SP110, SPATS2L, SRBD1, STAT1, STAT2, TAP1, TAP2, TDRD7, TNFAIP6, TNFSF10, TNFSF13B, TOR1B, TRAFD1, TRANK1, TRIM22, TRIM5, TRIM69, UBE2L6, USP18, USP25, XAF1, ZCCHC2, ZNFX1

Column: pone.0109760.s005.xlsx-Supp_Table_1_Genes_in_immune_mo-STAT2_mod
Genes (92): ABTB2, ACO1, AGRN, ANKFY1, APOL1, BATF2, CMPK2, CMTR1, DDX60, DDX60L, DHX58, DRAP1, DTX3L, EIF2AK2, EPSTI1, ETV7, EXOC3L1, FANCA, GBP1, GBP4, GTPBP2, HERC5, HERC6, HES4, IFI16, IFI35, IFI44, IFI44L, IFI6, IFIH1, IFIT1, IFIT2, IFIT3, IFIT5, IRF7, ISG15, KIAA0319L, KPTN, LAMP3, LAP3, MIA3, MICB, MX1, MX2, NAPA, NT5C3A, NUB1, OAS1, OAS2, OAS3, OASL, PARP10, PARP12, PARP14, PARP9, PHF11, PML, PNPT1, RBCK1, RIGI, RNF213, RSAD2, RTP4, RUBCN, SAMD9, SAMD9L, SERPING1, SHFL, SMTNL1, SPATS2L, SRGAP2, STAT1, STAT2, TDRD7, TMEM123, TNFSF10, TNFSF13B, TNK2, TOR1B, TRAFD1, TREX1, TRIM22, TRIM26, TRIM38, TRIM5, UBE2L6, USP18, USP25, XAF1, XRN1, ZBP1, ZCCHC2

Column: pone.0109760.s005.xlsx-Supp_Table_1_Genes_in_immune_mo-STAT3_mod
Genes (94): ACAP2, ACTN1, ALPK1, AQP9, ARHGAP26, ARHGAP27, CARD8, CASC3, CFLAR, COP1, CREB5, CRK, CSF2RB, CTBS, CXCR2, CYRIB, DENND3, DENND5A, DOCK5, EGLN1, FAM53C, FBXL5, FMNL1, FNIP1, GK, GK3, GLT1D1, GMIP, HSDL2, ITM2B, KCNJ15, LAMP2, LRP10, LRRC4, LRRK2, LYN, MAP2K4, MARK2, MEFV, MSL1, MTMR3, MXD1, NABP1, NAMPT, NBR1, NPEPPS, NRDC, NUMB, OSBPL2, PACSIN2, PAK2, PHF20L1, PICALM, PIP4P2, PJA2, PLXNC1, PPP1R18, PPP1R3B, PREX1, PRKAR1A, PTEN, PTPRC, RAB21, RALB, RASSF3, RNF149, RNF24, SDCBP, SLC25A44, SLC6A6, SP1, SSH2, ST3GAL2, ST8SIA4, STAG2, STAT3, STX3, STXBP3, SVIL, TECPR2, TET2, TLR1, TLR6, TMEM154, TMEM43, TNFRSF10C, TOX4, UBXN2B, USP32, WIPF2, XPO6, ZBTB34, ZFYVE16, ZNF267

Column: pone.0109760.s005.xlsx-Supp_Table_1_Genes_in_immune_mo-STAT4_mod
Genes (88): ABCA3, ADA, ADAMTS10, ADGRL1, AK1, ARHGEF3, ARL4C, ATP10A, ATP1A3, BCL9L, BIVM, C12orf75, CACNA2D2, CBLB, CD226, CD247, CD7, CD96, CELSR2, CHPF, CROT, CRY1, CTU2, DENND2D, DENND4C, DHRS3, DLG3, DOK6, DTX3, EBF4, EIF5A2, FKBP11, GAREM2, GFI1, GIPR, GZMM, ITPRIPL1, KIF21A, KLHDC4, LLGL2, METRN, MTERF2, MYBL1, NCALD, NCKAP1, NFATC2, NLRC3, NPTXR, OTUD7B, PAFAH2, PAXX, PDZD4, PLCXD2, POGLUT3, PPP2R2B, PPT2, PRKCH, PTCH1, PTPN4, PYHIN1, RASAL3, RNF125, RORA, SAMD3, SBK1, SEMA4C, SH2D2A, SIGIRR, SLA2, SLFN12L, SSBP3, ST6GALNAC6, STAT4, STK39, SUN2, SYTL2, TBC1D31, TIMM29, TMEM181, TNIK, TOX, TRIM17, TSEN54, TXK, ZAP70, ZFPM1, ZFYVE28, ZNF831

Column: pone.0109760.s005.xlsx-Supp_Table_1_Genes_in_immune_mo-STAT5B_mod
Genes (82): ACOX1, ACSL1, ACTN1, ADM, ALPK1, APBB1IP, AQP9, ATF6, BASP1, C1RL, CCPG1, CDS2, CFLAR, CREB5, ECE1, EGLN1, FAM53C, FCGR2A, FNIP1, FPR2, GCA, GK, GK3, GMIP, GNG10, HAPSTR1, HSDL2, HYCC2, IFNAR1, IRAG1, KCNJ15, LBR, LIMK2, LIN7A, LITAF, LMTK1, LRRC4, MANSC1, MBOAT2, MGAM, MMP25, MTMR3, MYH9, NAMPT, NIBAN1, NUMB, PADI2, PCNX1, PIK3CD, PJA2, PLXNC1, PPP1R3B, PPP1R3D, PPP4R2, PROK2, PTPRC, PTPRJ, RAB33B, RALB, RALGAPA2, RNF149, ROPN1L, SBNO2, SDCBP, SH3GLB1, SLC25A44, SORL1, SRPK1, STAT3, STAT5B, STEAP4, STXBP3, SVIL, TECPR2, TGFA, TLR1, UBAP1, UBXN2B, USP32, USP9X, VPS8, WDFY3

Column: pone.0109760.s005.xlsx-Supp_Table_1_Genes_in_immune_mo-STAT6_mod
Genes (92): ABHD5, AGO4, ANKRD13D, ANP32A, ARAP1, ARAP3, ARHGAP19, ARHGAP27, ARHGEF2, ARID3A, BEST1, C3orf62, C5AR1, C5AR2, CBX1, CDK19, CHST15, CPPED1, CRK, CYB5R4, DENND3, EEPD1, ENTPD1, ERGIC1, EVI2B, GIT2, GLT1D1, GMIP, GRB2, GTF2I, H3-3A, HAL, HDAC5, KDM4B, KIF13A, LAMP2, LASP1, LILRA2, LPGAT1, LRRC4, LSP1, MARK2, MCU, MEGF9, MTMR3, MYO1F, MYO9B, NCF2, NPL, NR6A1, NUMB, OAZ2, OSBPL11, PAK1, PAK2, PCBP1, PILRA, PIP4P2, PLEKHM1, PTAFR, RAB11FIP1, RAB7A, RASGRP4, RASSF2, RBM47, RCOR1, RRAGD, SH3KBP1, SIRPB1, SLC43A2, SLCO3A1, SNAP23, SNX27, STAT6, STK38L, STK40, TBC1D1, TBL1X, TFE3, TM6SF1, TMEM43, TYK2, UBE2R2, UBE4B, ULK1, UNC119, USP4, VDR, WWP2, ZBTB34, ZFAND3, ZNF516

Column: pone.0109760.s005.xlsx-Supp_Table_1_Genes_in_immune_mo-TAF2_mod
Genes (88): AFG2A, ANKIB1, ANKRD13C, AQR, ARHGAP12, ASCC3, ATAD2, ATR, BDP1, CCAR1, CCDC14, CENPC, CHD6, CHORDC1, CILK1, CLOCK, COG3, CTDSPL2, DHX15, DHX36, DIS3, DLG1, EDRF1, EPM2AIP1, FUBP1, HACE1, HCFC2, HECTD1, HNRNPH1, KAT6B, KLHL20, KRR1, LATS1, LRIG2, MAN1A2, MCPH1, MIER3, NAF1, NOM1, NR1D2, OTUD4, OTUD6B, PABIR2, PAQR3, PAXIP1, PDE12, PPP2R5E, PRMT9, PRP4K, PYROXD1, RABGGTB, RAD54L2, RALGAPA1, RBAK, RNASEH1, SHPRH, SLC25A36, SMC5, SOCS4, SREK1, TAF2, TBCCD1, THUMPD1, TMEM161B, TOGARAM1, TRPM7, TSTD2, TTLL5, U2SURP, UBR1, USP16, USP37, UTP15, WRN, YLPM1, ZBTB41, ZHX1, ZKSCAN8, ZNF121, ZNF236, ZNF26, ZNF326, ZNF432, ZNF451, ZNF484, ZNF621, ZNF655, ZNF800

Column: pone.0109760.s005.xlsx-Supp_Table_1_Genes_in_immune_mo-TAF9_mod
Genes (97): ABCB7, AFG3L2, AHCY, AIMP1, AP1AR, ATRAID, BTF3, BZW2, CCDC86, CCNC, CEP20, CHCHD3, CLNS1A, COMMD10, COX16, DDX18, EEF2, EI24, EID1, EIF2A, EIF2B1, EIF3E, EIF3F, EIF3H, EIF3L, EIF3M, ENOX2, ENTPD6, ERCC1, ERI3, GLRX3, HAUS1, ILF2, IMPACT, IPO5, IPO7, JMJD8, LSM4, LYRM2, MAP2K5, MCRIP2, MDH1, METAP2, MPV17, MRPL11, MRPL3, MRPL37, MRPL45, MRPS24, MRPS35, MRPS5, MRRF, NACA, NAGPA, NAT9, NDUFA10, NDUFAF2, NHP2, NME2, NONO, OLA1, OXA1L, PABPC4, PAIP1, PAK1IP1, PEMT, PFDN1, PHYH, POGK, POLR3C, PTDSS1, PTPMT1, RAD23A, RPL15, RPS24, RSL1D1, RTRAF, SLC25A6, SLC38A6, SNRPA, SNRPE, SRP72, SUMO3, SYNCRIP, TAF9, TCEAL4, TMPO, TOMM22, TOMM40, TRIT1, TYW3, UBA2, UQCRH, VMA22, WDR12, WDR5, WDR70

Column: pone.0109760.s005.xlsx-Supp_Table_1_Genes_in_immune_mo-TBX21_mod
Genes (87): ABCB1, ABHD17A, ADGRG1, ADGRG5, AJM1, AKAP5, ARPC5L, AUTS2, C1orf21, CACNA2D2, CD247, CHST12, CIMAP2, CLDND2, CTSW, DLG5, DTHD1, ELOVL6, ENPP4, ENPP5, ERBB2, F2R, FASLG, FCRL6, FGFBP2, GNPTAB, GZMA, GZMB, GZMH, HEATR9, HOPX, IL2RB, ITPRIPL1, JAKMIP2, KLRD1, LCN12, LGR6, LIM2, LLGL2, MATK, MIB2, MMP23B, MVD, MYBL1, NCALD, NCAM1, NCR1, NFATC2, NKG7, NMUR1, NPC1, OSBPL5, PAFAH2, PDGFD, PDZD4, PHLDB2, PLEKHF1, PODN, POFUT4, PPP2R2B, PRF1, PRR5L, PRSS23, PTCH1, PTGDR, PYHIN1, RASSF1, RGS9, RUNX3, S1PR5, SAMD3, SBK1, SH2D2A, SLAMF7, SLC4A4, SOX13, SSX2IP, ST8SIA6, SYTL2, TBC1D31, TBX21, TGFBR3, TOGARAM2, TOX, TSEN54, TTC38, UAP1

Column: pone.0109760.s005.xlsx-Supp_Table_1_Genes_in_immune_mo-TCF12_mod
Genes (96): ALG13, ANGEL1, ANKRD13C, ARFGEF2, ASCC3, CCDC91, CILK1, CIZ1, CLOCK, CTPS2, CUL5, DCTD, DHX33, DIS3L, DLAT, DLG1, DNAJC11, DTWD1, FAAP100, FBXO25, FER, FUBP3, GDAP1, GTF3C3, GUF1, HACD2, HACE1, HAUS2, HDAC6, HECTD1, HMGXB3, ICE2, INO80, IPO9, KDM4C, KIAA1191, KTN1, LARP1B, LRIG2, LTV1, MAN1A2, MAPKAPK5, MATR3, MBNL2, MBTPS1, MRPL42, MTA1, MTIF2, NAA15, NNT, NSD2, NUCLEOLIN, OTUD4, PANK3, PDHX, PDS5A, PDSS2, PDXDC1, PIGO, PITRM1, POLA1, POLR3D, PRDM15, PYROXD1, R3HDM1, RAD50, RBM41, RBMX, SETD1A, SHLD2, SIK2, SKIC3, SLC25A36, SLC35B4, SMC5, SRFBP1, SS18, TBCK, TCERG1, TCF12, TGFBRAP1, THOC2, TRIM44, TRMT44, TRPM7, TTC31, TULP4, UBE3A, UFL1, UFM1, UPRT, WDR36, XPA, ZC3H14, ZC3H7B, ZNF280D

Column: pone.0109760.s005.xlsx-Supp_Table_1_Genes_in_immune_mo-TCF7_mod
Genes (80): ABCD2, ADAMTSL5, AMIGO1, APBB1, ATG9B, ATP8B2, BCL11B, CAMK4, CCDC85C, CD28, CD3E, CD5, CD6, CDC50B, CDR2, CFAP36, DGKA, DOCK9, EDAR, EEIG1, ENOSF1, EPHX2, FAM241B, FBXL16, FLT3LG, GCNT4, HABP4, HAPLN3, HID1, IFT38, IL11RA, IL7R, INPP4B, ITGA6, ITK, LDHB, LEF1, LEPROTL1, LINS1, LMTK3, LRATD2, LTBP3, MAL, MLLT3, NAP1L3, NIPAL3, OBSCN, OXNAD1, PBX4, PLCG1, PLEKHB1, PLEKHG4, PMEL, PPP1R3F, RAB15, RASGRF2, RCAN3, RETREG1, RHPN1, RNF157, RTL10, SATB1, SIRPG, SLC22A17, SNPH, STMN3, TBC1D4, TC2N, TCEA3, TCF7, TESPA1, THEM4, TJP3, TLE2, TNFRSF25, TRABD2A, UBASH3A, VSIG1, ZFYVE9, ZNF862

Column: pone.0109760.s005.xlsx-Supp_Table_1_Genes_in_immune_mo-TFAM_mod
Genes (77): ABCE1, AIMP1, AP1AR, C11orf58, C8orf33, CCDC86, CNOT7, COIL, COPS2, COX19, DCTD, DHX9, EEF1A1, EIF4B, ESF1, FASTKD1, FBXO41, FEM1B, GTF3C4, HAUS2, HNRNPA0, HNRNPA1, HNRNPA1L2, HNRNPDL, KIAA1191, KRT10, LTV1, LYRM2, MAPKAPK5, MATR3, MRM3, MRPL42, MZT1, NDUFA5, NUDCD2, NUDT4, NUDT4B, OARD1, ORMDL1, PCNP, PDHX, PDP1, PDSS2, PMPCB, PNO1, POLE3, POLR2D, RBM3, RBMX, RIOK2, RPL22L1, RSL24D1, SEC63, SETMAR, SMN1, SMN2, SNRPD1, SNRPE, SNRPF, SRFBP1, SRSF6, TAF9, TCP1, TFAM, TGFBRAP1, THAP12, TMEM242, TOMM20, TOMM5, TSN, TSNARE1, TYW3, UFM1, UPRT, WDR43, XTBD1, ZNF639

Column: pone.0109760.s005.xlsx-Supp_Table_1_Genes_in_immune_mo-TOX_mod
Genes (90): ABCB1, ABHD17A, ADAMTS10, AJM1, AKAP5, ARL4C, ARPC5L, AUTS2, C12orf75, C1orf21, C8G, CACNA2D2, CAPN15, CD226, CD247, CD7, CEP78, CHST12, CTSW, DGKQ, DLG5, DTX3, ELOVL6, ERMP1, F2R, FCRL6, FKBP11, GFI1, GZMA, GZMM, HEATR9, HOPX, IL2RB, ITPRIPL1, JAKMIP2, KLHDC4, KLRD1, LCN12, LGR6, LLGL2, MATK, MMP23B, MVD, MYBL1, NCALD, NFATC2, NKG7, NPC1, OTUD7B, PAFAH2, PDGFD, PDZD4, PLCH2, PLCXD2, PLEKHF1, POFUT4, PPP2R2B, PRKCH, PRR5L, PRSS23, PTGDR, PTPN4, PYHIN1, RASSF1, RGS9, RHEBL1, RUNX3, S1PR5, SAMD3, SH2D2A, SLC4A4, SLFN13, SOX13, SSX2IP, ST8SIA6, SYTL2, TBC1D31, TBX21, TERF1, TFDP2, TGFBR3, TMEM181, TOGARAM2, TOX, TRAPPC10, TRIM17, TSEN54, YES1, ZAP70, ZFPM1
